Source: Rummagene, which extracts columns of genes from supplementary tables. Genes are given as human symbols even where the study used another organism, and not in the table's order.

Genes (11): CHAT, EN1, FOXA2, FOXG1, HOXA3, ISL1, MAP2, MNX1, PAX6, TH, TRPA1
Column: mmc1.pdf-10-Target; mmc2.pdf-19-Target

Genes (6): HOXA1, LHX9, PRDM12, PRPH, SLC17A6, SLC17A7
Column: mmc1.pdf-11-Target; mmc2.pdf-20-Target

Genes (12): CHAT, CORIN, DCC, FOXA2, FOXG1, GAPDH, HOXA1, HOXA2, HOXA3, HOXA7, HOXA9, HOXB2
Column: mmc1.pdf-12-Gene; mmc2.pdf-21-Gene

Genes (27): HOXB4, HOXB5, HOXB9, HOXC5, IRX3, ISL1, LMX1A, MAPT, MNX1, NANOG, NKX2-1, NTRK1, OLIG2, OTX2, PAX3, PAX6, POU4F1, POU5F1, PPIA, PRDM12, PRPH, RPL13, SOX1, SOX10, TBR1, TFAP2A, TH
Column: mmc1.pdf-13-Gene; mmc2.pdf-22-Gene

Paper: PMC12277818
